Paper: PMC5517040 (part 39 of 40)
Gene lists read by software from the paper's tables and supplementary files (Rummagene). Names were converted to human gene symbols, whatever the organism studied; row order is not kept.

Column: pcbi.1005633.s013.xlsx-Table_S11-Unnamed_999
Caption: influenza symptoms, as shown in Fig 3 and S2 Fig. There were 10 sDNBs (**S11 Table**)  sDNB and early-warning signals based on the other threshold.(XLSX)  Click here for additional data file
Genes (6): SH3GL2, KPNA3, OR1A2, NRAS, DNAJA2, AHSP

Column: pcbi.1005633.s013.xlsx-Table_S11-Unnamed_1000
Caption: influenza symptoms, as shown in Fig 3 and S2 Fig. There were 10 sDNBs (**S11 Table**)  sDNB and early-warning signals based on the other threshold.(XLSX)  Click here for additional data file
Genes (6): NR2C2, SNX10, ELOVL5, UBA7, GTF2B, NRP1

Column: pcbi.1005633.s013.xlsx-Table_S11-Unnamed_1001
Caption: influenza symptoms, as shown in Fig 3 and S2 Fig. There were 10 sDNBs (**S11 Table**)  sDNB and early-warning signals based on the other threshold.(XLSX)  Click here for additional data file
Genes (6): SP1, ADAMTS7, CALM2, PPP2R5E, BID, MT2A

Column: pcbi.1005633.s013.xlsx-Table_S11-Unnamed_1002
Caption: influenza symptoms, as shown in Fig 3 and S2 Fig. There were 10 sDNBs (**S11 Table**)  sDNB and early-warning signals based on the other threshold.(XLSX)  Click here for additional data file
Genes (6): EFR3A, BTG4, YWHAE, B4GALT2, DTYMK, TAGLN

Column: pcbi.1005633.s013.xlsx-Table_S11-Unnamed_1003
Caption: influenza symptoms, as shown in Fig 3 and S2 Fig. There were 10 sDNBs (**S11 Table**)  sDNB and early-warning signals based on the other threshold.(XLSX)  Click here for additional data file
Genes (6): KATNBL1, SMG1, NCOA2, IMPDH2, GSR, SERPINB1

Column: pcbi.1005633.s013.xlsx-Table_S11-Unnamed_1004
Caption: influenza symptoms, as shown in Fig 3 and S2 Fig. There were 10 sDNBs (**S11 Table**)  sDNB and early-warning signals based on the other threshold.(XLSX)  Click here for additional data file
Genes (6): SLC26A4, SIL1, DEK, SNX10, BCAT1, DCAF10

Column: pcbi.1005633.s013.xlsx-Table_S11-Unnamed_1005
Caption: influenza symptoms, as shown in Fig 3 and S2 Fig. There were 10 sDNBs (**S11 Table**)  sDNB and early-warning signals based on the other threshold.(XLSX)  Click here for additional data file
Genes (6): MCTS1, ZKSCAN1, CCNE1, ZFP36, RFXANK, PSME1

Column: pcbi.1005633.s013.xlsx-Table_S11-Unnamed_1006
Caption: influenza symptoms, as shown in Fig 3 and S2 Fig. There were 10 sDNBs (**S11 Table**)  sDNB and early-warning signals based on the other threshold.(XLSX)  Click here for additional data file
Genes (6): FRMD4B, ZNF394, CCL8, GPRC5D, IL1B, HSPA1A

Column: pcbi.1005633.s013.xlsx-Table_S11-Unnamed_1007
Caption: influenza symptoms, as shown in Fig 3 and S2 Fig. There were 10 sDNBs (**S11 Table**)  sDNB and early-warning signals based on the other threshold.(XLSX)  Click here for additional data file
Genes (6): HLA-DPA1, NDUFS4, ATF6, HLA-E, ARHGAP26, EPAS1

Column: pcbi.1005633.s013.xlsx-Table_S11-Unnamed_1008
Caption: influenza symptoms, as shown in Fig 3 and S2 Fig. There were 10 sDNBs (**S11 Table**)  sDNB and early-warning signals based on the other threshold.(XLSX)  Click here for additional data file
Genes (6): BMP5, RAG1, RPA2, UQCR11, CPVL, SRP19

Column: pcbi.1005633.s013.xlsx-Table_S11-Unnamed_1009
Caption: influenza symptoms, as shown in Fig 3 and S2 Fig. There were 10 sDNBs (**S11 Table**)  sDNB and early-warning signals based on the other threshold.(XLSX)  Click here for additional data file
Genes (6): TK2, MIA3, SLC7A8, SPRY2, RMI1, CRBN

Column: pcbi.1005633.s013.xlsx-Table_S11-Unnamed_1010
Caption: influenza symptoms, as shown in Fig 3 and S2 Fig. There were 10 sDNBs (**S11 Table**)  sDNB and early-warning signals based on the other threshold.(XLSX)  Click here for additional data file
Genes (6): PPP1R13L, BIRC2, AKT2, DAZAP1, ELL2, DHRS9

Column: pcbi.1005633.s013.xlsx-Table_S11-Unnamed_1011
Caption: influenza symptoms, as shown in Fig 3 and S2 Fig. There were 10 sDNBs (**S11 Table**)  sDNB and early-warning signals based on the other threshold.(XLSX)  Click here for additional data file
Genes (6): DEK, TBPL1, IRAK3, H3-3B, CTNNAL1, DCTPP1

Column: pcbi.1005633.s013.xlsx-Table_S11-Unnamed_1012
Caption: influenza symptoms, as shown in Fig 3 and S2 Fig. There were 10 sDNBs (**S11 Table**)  sDNB and early-warning signals based on the other threshold.(XLSX)  Click here for additional data file
Genes (6): PON2, ECHDC3, CHIC2, RETN, ENTPD3, STAT3

Column: pcbi.1005633.s013.xlsx-Table_S11-Unnamed_1013
Caption: influenza symptoms, as shown in Fig 3 and S2 Fig. There were 10 sDNBs (**S11 Table**)  sDNB and early-warning signals based on the other threshold.(XLSX)  Click here for additional data file
Genes (6): HIF1AN, SIGLEC9, ACTG2, C9orf78, USP9Y, SLC38A3

Column: pcbi.1005633.s013.xlsx-Table_S11-Unnamed_1014
Caption: influenza symptoms, as shown in Fig 3 and S2 Fig. There were 10 sDNBs (**S11 Table**)  sDNB and early-warning signals based on the other threshold.(XLSX)  Click here for additional data file
Genes (6): SERPINB2, WASF1, LAMTOR5, GREM2, MED28, IL18

Column: pcbi.1005633.s013.xlsx-Table_S11-Unnamed_1015
Caption: influenza symptoms, as shown in Fig 3 and S2 Fig. There were 10 sDNBs (**S11 Table**)  sDNB and early-warning signals based on the other threshold.(XLSX)  Click here for additional data file
Genes (6): SALL1, SKAP2, GPR37, BAX, DYRK1A, TMEM208

Column: pcbi.1005633.s013.xlsx-Table_S11-Unnamed_1016
Caption: influenza symptoms, as shown in Fig 3 and S2 Fig. There were 10 sDNBs (**S11 Table**)  sDNB and early-warning signals based on the other threshold.(XLSX)  Click here for additional data file
Genes (6): SRP9, CDKN1A, GNAT1, ARID4A, IMPA2, ENTR1

Column: pcbi.1005633.s013.xlsx-Table_S11-Unnamed_1017
Caption: influenza symptoms, as shown in Fig 3 and S2 Fig. There were 10 sDNBs (**S11 Table**)  sDNB and early-warning signals based on the other threshold.(XLSX)  Click here for additional data file
Genes (6): PARPBP, BMP5, SPAST, DCPH1, YIPF4, LSM6

Column: pcbi.1005633.s013.xlsx-Table_S11-Unnamed_1018
Caption: influenza symptoms, as shown in Fig 3 and S2 Fig. There were 10 sDNBs (**S11 Table**)  sDNB and early-warning signals based on the other threshold.(XLSX)  Click here for additional data file
Genes (6): DUSP1, CD300A, RBBP4, LYRM4, BCL2L10, FPGT

Column: pcbi.1005633.s013.xlsx-Table_S11-Unnamed_1019
Caption: influenza symptoms, as shown in Fig 3 and S2 Fig. There were 10 sDNBs (**S11 Table**)  sDNB and early-warning signals based on the other threshold.(XLSX)  Click here for additional data file
Genes (6): ERBIN, LPAR6, RASL11B, SH3BP2, RECQL4, IDI1

Column: pcbi.1005633.s013.xlsx-Table_S11-Unnamed_1020
Caption: influenza symptoms, as shown in Fig 3 and S2 Fig. There were 10 sDNBs (**S11 Table**)  sDNB and early-warning signals based on the other threshold.(XLSX)  Click here for additional data file
Genes (6): TRIM37, RMND5B, ZNF117, MVP, FZD1, PDIA6

Column: pcbi.1005633.s013.xlsx-Table_S11-Unnamed_1021
Caption: influenza symptoms, as shown in Fig 3 and S2 Fig. There were 10 sDNBs (**S11 Table**)  sDNB and early-warning signals based on the other threshold.(XLSX)  Click here for additional data file
Genes (6): CDC5L, ADCY6, LYN, RFC2, SFPQ, CDC6

Column: pcbi.1005633.s013.xlsx-Table_S11-Unnamed_1022
Caption: influenza symptoms, as shown in Fig 3 and S2 Fig. There were 10 sDNBs (**S11 Table**)  sDNB and early-warning signals based on the other threshold.(XLSX)  Click here for additional data file
Genes (6): PUS7, AHR, FERRY3, SALL1, SRGN, ACTC1

Column: pcbi.1005633.s013.xlsx-Table_S11-Unnamed_1023
Caption: influenza symptoms, as shown in Fig 3 and S2 Fig. There were 10 sDNBs (**S11 Table**)  sDNB and early-warning signals based on the other threshold.(XLSX)  Click here for additional data file
Genes (6): PEX2, HIF1AN, ATP5F1E, BPNT2, LIPA, SYDE1

Column: pcbi.1005633.s013.xlsx-Table_S11-Unnamed_1024
Caption: influenza symptoms, as shown in Fig 3 and S2 Fig. There were 10 sDNBs (**S11 Table**)  sDNB and early-warning signals based on the other threshold.(XLSX)  Click here for additional data file
Genes (6): TSHR, CEPT1, H4C8, SYNGR2, POLE3, MTFR1

Column: pcbi.1005633.s013.xlsx-Table_S11-Unnamed_1025
Caption: influenza symptoms, as shown in Fig 3 and S2 Fig. There were 10 sDNBs (**S11 Table**)  sDNB and early-warning signals based on the other threshold.(XLSX)  Click here for additional data file
Genes (6): PCTP, SERPINF1, TCN1, OGFR, NPAP1, CASQ2

Column: pcbi.1005633.s013.xlsx-Table_S11-Unnamed_1026
Caption: influenza symptoms, as shown in Fig 3 and S2 Fig. There were 10 sDNBs (**S11 Table**)  sDNB and early-warning signals based on the other threshold.(XLSX)  Click here for additional data file
Genes (6): RDH16, HPS5, OXR1, AKR1B10, PNP, RAB14

Column: pcbi.1005633.s013.xlsx-Table_S11-Unnamed_1027
Caption: influenza symptoms, as shown in Fig 3 and S2 Fig. There were 10 sDNBs (**S11 Table**)  sDNB and early-warning signals based on the other threshold.(XLSX)  Click here for additional data file
Genes (6): MICAL2, ZNF593, SPRY4, LY96, PTPRN2, TYROBP

Column: pcbi.1005633.s013.xlsx-Table_S11-Unnamed_1028
Caption: influenza symptoms, as shown in Fig 3 and S2 Fig. There were 10 sDNBs (**S11 Table**)  sDNB and early-warning signals based on the other threshold.(XLSX)  Click here for additional data file
Genes (6): MANF, HLX, GALNT1, ZNF37A, MICU2, SLA

Column: pcbi.1005633.s013.xlsx-Table_S11-Unnamed_1029
Caption: influenza symptoms, as shown in Fig 3 and S2 Fig. There were 10 sDNBs (**S11 Table**)  sDNB and early-warning signals based on the other threshold.(XLSX)  Click here for additional data file
Genes (6): ZBTB6, ME2, RBM26, TMEM132A, THOC7, LMAN2

Column: pcbi.1005633.s013.xlsx-Table_S11-Unnamed_1030
Caption: influenza symptoms, as shown in Fig 3 and S2 Fig. There were 10 sDNBs (**S11 Table**)  sDNB and early-warning signals based on the other threshold.(XLSX)  Click here for additional data file
Genes (6): LNPEP, CYBRD1, TGIF2, MOCS2, PLEKHF2, ADSS2

Column: pcbi.1005633.s013.xlsx-Table_S11-Unnamed_1031
Caption: influenza symptoms, as shown in Fig 3 and S2 Fig. There were 10 sDNBs (**S11 Table**)  sDNB and early-warning signals based on the other threshold.(XLSX)  Click here for additional data file
Genes (6): TUBG1, NDUFS7, FLOT1, BMP7, SLC16A2, N4BP3

Column: pcbi.1005633.s013.xlsx-Table_S11-Unnamed_1032
Caption: influenza symptoms, as shown in Fig 3 and S2 Fig. There were 10 sDNBs (**S11 Table**)  sDNB and early-warning signals based on the other threshold.(XLSX)  Click here for additional data file
Genes (6): UGCG, DTWD1, PHB2, SLC35A2, RP2, ATP6V0E1

Column: pcbi.1005633.s013.xlsx-Table_S11-Unnamed_1033
Caption: influenza symptoms, as shown in Fig 3 and S2 Fig. There were 10 sDNBs (**S11 Table**)  sDNB and early-warning signals based on the other threshold.(XLSX)  Click here for additional data file
Genes (6): ETNK1, SLC6A12, TMSB10, PRDX4, PTPRS, PSMD14

Column: pcbi.1005633.s013.xlsx-Table_S11-Unnamed_1034
Caption: influenza symptoms, as shown in Fig 3 and S2 Fig. There were 10 sDNBs (**S11 Table**)  sDNB and early-warning signals based on the other threshold.(XLSX)  Click here for additional data file
Genes (6): TUBD1, CA14, PRMT2IP, BAX, NRG1, MED6

Column: pcbi.1005633.s013.xlsx-Table_S11-Unnamed_1035
Caption: influenza symptoms, as shown in Fig 3 and S2 Fig. There were 10 sDNBs (**S11 Table**)  sDNB and early-warning signals based on the other threshold.(XLSX)  Click here for additional data file
Genes (6): ADCY7, TLR4, CHMP2B, SRP14, PPP3R1, CYBB

Column: pcbi.1005633.s013.xlsx-Table_S11-Unnamed_1036
Caption: influenza symptoms, as shown in Fig 3 and S2 Fig. There were 10 sDNBs (**S11 Table**)  sDNB and early-warning signals based on the other threshold.(XLSX)  Click here for additional data file
Genes (6): CSRP1, TM4SF1, RBP1, YOD1, CYP20A1, SHOC2

Column: pcbi.1005633.s013.xlsx-Table_S11-Unnamed_1037
Caption: influenza symptoms, as shown in Fig 3 and S2 Fig. There were 10 sDNBs (**S11 Table**)  sDNB and early-warning signals based on the other threshold.(XLSX)  Click here for additional data file
Genes (6): TMED5, MSRB2, ENTR1, BAX, KCNH2, DDX50

Column: pcbi.1005633.s013.xlsx-Table_S11-Unnamed_1038
Caption: influenza symptoms, as shown in Fig 3 and S2 Fig. There were 10 sDNBs (**S11 Table**)  sDNB and early-warning signals based on the other threshold.(XLSX)  Click here for additional data file
Genes (6): ATP5IF1, SERF2, NETO2, SH3GLB1, CGRRF1, STK11

Column: pcbi.1005633.s013.xlsx-Table_S11-Unnamed_1039
Caption: influenza symptoms, as shown in Fig 3 and S2 Fig. There were 10 sDNBs (**S11 Table**)  sDNB and early-warning signals based on the other threshold.(XLSX)  Click here for additional data file
Genes (6): SMC5, VPS33A, ATXN7L1, PPP2R2A, CCR1, ESRP2

Column: pcbi.1005633.s013.xlsx-Table_S11-Unnamed_1040
Caption: influenza symptoms, as shown in Fig 3 and S2 Fig. There were 10 sDNBs (**S11 Table**)  sDNB and early-warning signals based on the other threshold.(XLSX)  Click here for additional data file
Genes (6): MRPL57, NRBF2, ARAP2, EPB41L3, AQP2, MAGEC1

Column: pcbi.1005633.s013.xlsx-Table_S11-Unnamed_1041
Caption: influenza symptoms, as shown in Fig 3 and S2 Fig. There were 10 sDNBs (**S11 Table**)  sDNB and early-warning signals based on the other threshold.(XLSX)  Click here for additional data file
Genes (6): MYLIP, EPS8, BLVRB, VWA5A, NDUFB7, PLEK

Column: pcbi.1005633.s013.xlsx-Table_S11-Unnamed_1042
Caption: influenza symptoms, as shown in Fig 3 and S2 Fig. There were 10 sDNBs (**S11 Table**)  sDNB and early-warning signals based on the other threshold.(XLSX)  Click here for additional data file
Genes (6): FKBP2, GALC, NKX3-2, TRAF4, LGALSL, GNAI3

Column: pcbi.1005633.s013.xlsx-Table_S11-Unnamed_1043
Caption: influenza symptoms, as shown in Fig 3 and S2 Fig. There were 10 sDNBs (**S11 Table**)  sDNB and early-warning signals based on the other threshold.(XLSX)  Click here for additional data file
Genes (6): PTRH2, E2F2, CLIC2, GAPDH, KMO, LSM7

Column: pcbi.1005633.s013.xlsx-Table_S11-Unnamed_1044
Caption: influenza symptoms, as shown in Fig 3 and S2 Fig. There were 10 sDNBs (**S11 Table**)  sDNB and early-warning signals based on the other threshold.(XLSX)  Click here for additional data file
Genes (6): F11R, EFR3A, SLC23A2, RASIP1, KCNS3, COPS4

Column: pcbi.1005633.s013.xlsx-Table_S11-Unnamed_1045
Caption: influenza symptoms, as shown in Fig 3 and S2 Fig. There were 10 sDNBs (**S11 Table**)  sDNB and early-warning signals based on the other threshold.(XLSX)  Click here for additional data file
Genes (6): FOXD3, GTF2E2, CLEC2B, EFR3A, COPS8, NUDT15

Column: pcbi.1005633.s013.xlsx-Table_S11-Unnamed_1046
Caption: influenza symptoms, as shown in Fig 3 and S2 Fig. There were 10 sDNBs (**S11 Table**)  sDNB and early-warning signals based on the other threshold.(XLSX)  Click here for additional data file
Genes (6): HAUS4, TMPRSS3, SLC25A24, TNN, CYP2C19, VRK3

Column: pcbi.1005633.s013.xlsx-Table_S11-Unnamed_1047
Caption: influenza symptoms, as shown in Fig 3 and S2 Fig. There were 10 sDNBs (**S11 Table**)  sDNB and early-warning signals based on the other threshold.(XLSX)  Click here for additional data file
Genes (6): CLSTN2, ARHGEF10L, MATN2, SLC7A7, KLF4, THOC7

Column: pcbi.1005633.s013.xlsx-Table_S11-Unnamed_1048
Caption: influenza symptoms, as shown in Fig 3 and S2 Fig. There were 10 sDNBs (**S11 Table**)  sDNB and early-warning signals based on the other threshold.(XLSX)  Click here for additional data file
Genes (6): NIT1, ARHGAP22, PFKFB4, GPR137B, BDNF, PTPRC

Column: pcbi.1005633.s013.xlsx-Table_S11-Unnamed_1049
Caption: influenza symptoms, as shown in Fig 3 and S2 Fig. There were 10 sDNBs (**S11 Table**)  sDNB and early-warning signals based on the other threshold.(XLSX)  Click here for additional data file
Genes (6): CREB5, KHDRBS3, ZNF200, MTG1, DDX21, IL4

Column: pcbi.1005633.s013.xlsx-Table_S11-Unnamed_1050
Caption: influenza symptoms, as shown in Fig 3 and S2 Fig. There were 10 sDNBs (**S11 Table**)  sDNB and early-warning signals based on the other threshold.(XLSX)  Click here for additional data file
Genes (6): TSPAN31, ZNF107, TLR1, HCK, MTMR8, MEST

Column: pcbi.1005633.s013.xlsx-Table_S11-Unnamed_1051
Caption: influenza symptoms, as shown in Fig 3 and S2 Fig. There were 10 sDNBs (**S11 Table**)  sDNB and early-warning signals based on the other threshold.(XLSX)  Click here for additional data file
Genes (6): PPFIA4, HSPE1, MICAL1, HSDL2, NFE2L3, CDKN2D

Column: pcbi.1005633.s013.xlsx-Table_S11-Unnamed_1052
Caption: influenza symptoms, as shown in Fig 3 and S2 Fig. There were 10 sDNBs (**S11 Table**)  sDNB and early-warning signals based on the other threshold.(XLSX)  Click here for additional data file
Genes (6): HIRA, HFE, GGCT, ARSB, RAP2C, CA8

Column: pcbi.1005633.s013.xlsx-Table_S11-Unnamed_1053
Caption: influenza symptoms, as shown in Fig 3 and S2 Fig. There were 10 sDNBs (**S11 Table**)  sDNB and early-warning signals based on the other threshold.(XLSX)  Click here for additional data file
Genes (6): VPS9D1, DDA1, YOD1, AUNIP, DCTN6, STYXL1

Column: pcbi.1005633.s013.xlsx-Table_S11-Unnamed_1054
Caption: influenza symptoms, as shown in Fig 3 and S2 Fig. There were 10 sDNBs (**S11 Table**)  sDNB and early-warning signals based on the other threshold.(XLSX)  Click here for additional data file
Genes (6): SCYL3, CLCN4, SCARB2, TAS2R3, BECN1, EMC7

Column: pcbi.1005633.s013.xlsx-Table_S11-Unnamed_1055
Caption: influenza symptoms, as shown in Fig 3 and S2 Fig. There were 10 sDNBs (**S11 Table**)  sDNB and early-warning signals based on the other threshold.(XLSX)  Click here for additional data file
Genes (6): MIIP, WHRN, RGS3, UBE2J1, RASA2, CD63

Column: pcbi.1005633.s013.xlsx-Table_S11-Unnamed_1056
Caption: influenza symptoms, as shown in Fig 3 and S2 Fig. There were 10 sDNBs (**S11 Table**)  sDNB and early-warning signals based on the other threshold.(XLSX)  Click here for additional data file
Genes (6): LPGAT1, ATP5MJ, DLG3, CCDC6, VPS4A, CELSR3

Column: pcbi.1005633.s013.xlsx-Table_S11-Unnamed_1057
Caption: influenza symptoms, as shown in Fig 3 and S2 Fig. There were 10 sDNBs (**S11 Table**)  sDNB and early-warning signals based on the other threshold.(XLSX)  Click here for additional data file
Genes (6): LARP4, TULP1, NUDT15, GPER1, STAM2, DNAJB4

Column: pcbi.1005633.s013.xlsx-Table_S11-Unnamed_1058
Caption: influenza symptoms, as shown in Fig 3 and S2 Fig. There were 10 sDNBs (**S11 Table**)  sDNB and early-warning signals based on the other threshold.(XLSX)  Click here for additional data file
Genes (6): TMEM126B, DCTN6, CDK18, HCRT, GFUS, P2RY2

Column: pcbi.1005633.s013.xlsx-Table_S11-Unnamed_1059
Caption: influenza symptoms, as shown in Fig 3 and S2 Fig. There were 10 sDNBs (**S11 Table**)  sDNB and early-warning signals based on the other threshold.(XLSX)  Click here for additional data file
Genes (6): IQCK, DSTYK, NFYA, TAX1BP1, CDC42EP4, CCDC186

Column: pcbi.1005633.s013.xlsx-Table_S11-Unnamed_1060
Caption: influenza symptoms, as shown in Fig 3 and S2 Fig. There were 10 sDNBs (**S11 Table**)  sDNB and early-warning signals based on the other threshold.(XLSX)  Click here for additional data file
Genes (6): RNF19B, IMPA1, TAF10, TTC33, NXT2, COL6A2

Column: pcbi.1005633.s013.xlsx-Table_S11-Unnamed_1061
Caption: influenza symptoms, as shown in Fig 3 and S2 Fig. There were 10 sDNBs (**S11 Table**)  sDNB and early-warning signals based on the other threshold.(XLSX)  Click here for additional data file
Genes (6): AK2, EMC6, GDE1, MVP, NFYA, RET

Column: pcbi.1005633.s013.xlsx-Table_S11-Unnamed_1062
Caption: influenza symptoms, as shown in Fig 3 and S2 Fig. There were 10 sDNBs (**S11 Table**)  sDNB and early-warning signals based on the other threshold.(XLSX)  Click here for additional data file
Genes (6): GNAI3, RAB11FIP2, ARGLU1, SRR, RAD51C, TMEM45A

Column: pcbi.1005633.s013.xlsx-Table_S11-Unnamed_1063
Caption: influenza symptoms, as shown in Fig 3 and S2 Fig. There were 10 sDNBs (**S11 Table**)  sDNB and early-warning signals based on the other threshold.(XLSX)  Click here for additional data file
Genes (6): PTGFR, HEBP2, H3C2, DSCAM, MGAT1, CDK2AP2

Column: pcbi.1005633.s013.xlsx-Table_S11-Unnamed_1064
Caption: influenza symptoms, as shown in Fig 3 and S2 Fig. There were 10 sDNBs (**S11 Table**)  sDNB and early-warning signals based on the other threshold.(XLSX)  Click here for additional data file
Genes (6): STEAP3, SLC28A1, ACTR10, TMED1, KATNBL1, CEACAM1

Column: pcbi.1005633.s013.xlsx-Table_S11-Unnamed_1065
Caption: influenza symptoms, as shown in Fig 3 and S2 Fig. There were 10 sDNBs (**S11 Table**)  sDNB and early-warning signals based on the other threshold.(XLSX)  Click here for additional data file
Genes (6): ARID4A, MPDU1, RCBTB1, SLC39A9, TYROBP, CNIH3

Column: pcbi.1005633.s013.xlsx-Table_S11-Unnamed_1066
Caption: influenza symptoms, as shown in Fig 3 and S2 Fig. There were 10 sDNBs (**S11 Table**)  sDNB and early-warning signals based on the other threshold.(XLSX)  Click here for additional data file
Genes (6): KRCC1, TSPAN5, TMEM208, CHSY1, ADIPOR1, NUP155

Column: pcbi.1005633.s013.xlsx-Table_S11-Unnamed_1067
Caption: influenza symptoms, as shown in Fig 3 and S2 Fig. There were 10 sDNBs (**S11 Table**)  sDNB and early-warning signals based on the other threshold.(XLSX)  Click here for additional data file
Genes (6): SCT, PCP4, H4C5, MED18, C5, GMDS

Column: pcbi.1005633.s013.xlsx-Table_S11-Unnamed_1068
Caption: influenza symptoms, as shown in Fig 3 and S2 Fig. There were 10 sDNBs (**S11 Table**)  sDNB and early-warning signals based on the other threshold.(XLSX)  Click here for additional data file
Genes (6): TLR8, BMP4, UBE2D1, NRBF2, LRIT1, SLC9A8

Column: pcbi.1005633.s013.xlsx-Table_S11-Unnamed_1069
Caption: influenza symptoms, as shown in Fig 3 and S2 Fig. There were 10 sDNBs (**S11 Table**)  sDNB and early-warning signals based on the other threshold.(XLSX)  Click here for additional data file
Genes (6): UCHL3, DRAM1, NLK, CLEC3B, ORC4, ZNF24

Column: pcbi.1005633.s013.xlsx-Table_S11-Unnamed_1070
Caption: influenza symptoms, as shown in Fig 3 and S2 Fig. There were 10 sDNBs (**S11 Table**)  sDNB and early-warning signals based on the other threshold.(XLSX)  Click here for additional data file
Genes (6): BTN2A2, TBC1D8, LIN7A, NDUFA9, MRPL3, HLA-B

Column: pcbi.1005633.s013.xlsx-Table_S11-Unnamed_1071
Caption: influenza symptoms, as shown in Fig 3 and S2 Fig. There were 10 sDNBs (**S11 Table**)  sDNB and early-warning signals based on the other threshold.(XLSX)  Click here for additional data file
Genes (6): PBK, MRPL18, IKZF5, CCDC170, IGSF1, NR2F1

Column: pcbi.1005633.s013.xlsx-Table_S11-Unnamed_1072
Caption: influenza symptoms, as shown in Fig 3 and S2 Fig. There were 10 sDNBs (**S11 Table**)  sDNB and early-warning signals based on the other threshold.(XLSX)  Click here for additional data file
Genes (6): HMGB2, NRTN, UCP1, ARAP2, BMP2K, MRPS35

Column: pcbi.1005633.s013.xlsx-Table_S11-Unnamed_1073
Caption: influenza symptoms, as shown in Fig 3 and S2 Fig. There were 10 sDNBs (**S11 Table**)  sDNB and early-warning signals based on the other threshold.(XLSX)  Click here for additional data file
Genes (6): ATRX, HMGB2, TBC1D22A, TMEM33, MACROH2A1, DDRGK1

Column: pcbi.1005633.s013.xlsx-Table_S11-Unnamed_1074
Caption: influenza symptoms, as shown in Fig 3 and S2 Fig. There were 10 sDNBs (**S11 Table**)  sDNB and early-warning signals based on the other threshold.(XLSX)  Click here for additional data file
Genes (6): STK3, NME4, SLC9A3, CD46, TMEM131L, ACOT8

Column: pcbi.1005633.s013.xlsx-Table_S11-Unnamed_1075
Caption: influenza symptoms, as shown in Fig 3 and S2 Fig. There were 10 sDNBs (**S11 Table**)  sDNB and early-warning signals based on the other threshold.(XLSX)  Click here for additional data file
Genes (5): SLC30A9, FNDC3A, CDH8, ITGAV, GRAP2

Column: pcbi.1005633.s013.xlsx-Table_S11-Unnamed_1076
Caption: influenza symptoms, as shown in Fig 3 and S2 Fig. There were 10 sDNBs (**S11 Table**)  sDNB and early-warning signals based on the other threshold.(XLSX)  Click here for additional data file
Genes (5): BGN, BACH1, ATP5MF, CRYM, H3C8

Column: pcbi.1005633.s013.xlsx-Table_S11-Unnamed_1077
Caption: influenza symptoms, as shown in Fig 3 and S2 Fig. There were 10 sDNBs (**S11 Table**)  sDNB and early-warning signals based on the other threshold.(XLSX)  Click here for additional data file
Genes (5): AGPAT5, RBM47, ZFAND6, ACP5, PPARG

Column: pcbi.1005633.s013.xlsx-Table_S11-Unnamed_1078
Caption: influenza symptoms, as shown in Fig 3 and S2 Fig. There were 10 sDNBs (**S11 Table**)  sDNB and early-warning signals based on the other threshold.(XLSX)  Click here for additional data file
Genes (5): PSMD10, SYNM, LUZP2, TK2, UBE2O

Column: pcbi.1005633.s013.xlsx-Table_S11-Unnamed_1079
Caption: influenza symptoms, as shown in Fig 3 and S2 Fig. There were 10 sDNBs (**S11 Table**)  sDNB and early-warning signals based on the other threshold.(XLSX)  Click here for additional data file
Genes (5): SLAMF8, CLIC4, MRPS16, NCAPD2, TNK2

Column: pcbi.1005633.s013.xlsx-Table_S11-Unnamed_1080
Caption: influenza symptoms, as shown in Fig 3 and S2 Fig. There were 10 sDNBs (**S11 Table**)  sDNB and early-warning signals based on the other threshold.(XLSX)  Click here for additional data file
Genes (5): ZNHIT1, ARL6IP4, HRC, MAU2, ABCC2

Column: pcbi.1005633.s013.xlsx-Table_S11-Unnamed_1081
Caption: influenza symptoms, as shown in Fig 3 and S2 Fig. There were 10 sDNBs (**S11 Table**)  sDNB and early-warning signals based on the other threshold.(XLSX)  Click here for additional data file
Genes (5): POLD2, LRRC49, ZNF701, BAZ2B, EXOSC9

Column: pcbi.1005633.s013.xlsx-Table_S11-Unnamed_1082
Caption: influenza symptoms, as shown in Fig 3 and S2 Fig. There were 10 sDNBs (**S11 Table**)  sDNB and early-warning signals based on the other threshold.(XLSX)  Click here for additional data file
Genes (5): APOBEC3A, ERAP2, BCL10, NEK2, CAPZA1

Column: pcbi.1005633.s013.xlsx-Table_S11-Unnamed_1083
Caption: influenza symptoms, as shown in Fig 3 and S2 Fig. There were 10 sDNBs (**S11 Table**)  sDNB and early-warning signals based on the other threshold.(XLSX)  Click here for additional data file
Genes (5): UROD, TSPO, ATP10D, GRK5, REXO2

Column: pcbi.1005633.s013.xlsx-Table_S11-Unnamed_1084
Caption: influenza symptoms, as shown in Fig 3 and S2 Fig. There were 10 sDNBs (**S11 Table**)  sDNB and early-warning signals based on the other threshold.(XLSX)  Click here for additional data file
Genes (5): GPR137B, CALM2, EXOC5, CTSE, VAT1

Column: pcbi.1005633.s013.xlsx-Table_S11-Unnamed_1085
Caption: influenza symptoms, as shown in Fig 3 and S2 Fig. There were 10 sDNBs (**S11 Table**)  sDNB and early-warning signals based on the other threshold.(XLSX)  Click here for additional data file
Genes (5): WWC1, TIMP2, HMGB3, CDC42EP4, N4BP2L1

Column: pcbi.1005633.s013.xlsx-Table_S11-Unnamed_1086
Caption: influenza symptoms, as shown in Fig 3 and S2 Fig. There were 10 sDNBs (**S11 Table**)  sDNB and early-warning signals based on the other threshold.(XLSX)  Click here for additional data file
Genes (5): MED20, EID1, SDS, B4GAT1, CEACAM3

Column: pcbi.1005633.s013.xlsx-Table_S11-Unnamed_1088
Caption: influenza symptoms, as shown in Fig 3 and S2 Fig. There were 10 sDNBs (**S11 Table**)  sDNB and early-warning signals based on the other threshold.(XLSX)  Click here for additional data file
Genes (5): MRPL48, ZNF23, CEBPA, SERPINA6, SRP14

Column: pcbi.1005633.s013.xlsx-Table_S11-Unnamed_1089
Caption: influenza symptoms, as shown in Fig 3 and S2 Fig. There were 10 sDNBs (**S11 Table**)  sDNB and early-warning signals based on the other threshold.(XLSX)  Click here for additional data file
Genes (5): KLF1, DMAC2L, SLC43A3, CEACAM8, SPO11

Column: pcbi.1005633.s013.xlsx-Table_S11-Unnamed_1090
Caption: influenza symptoms, as shown in Fig 3 and S2 Fig. There were 10 sDNBs (**S11 Table**)  sDNB and early-warning signals based on the other threshold.(XLSX)  Click here for additional data file
Genes (5): GLB1L2, CTNND1, RIN2, FGF7, PTP4A2

Column: pcbi.1005633.s013.xlsx-Table_S11-Unnamed_1091
Caption: influenza symptoms, as shown in Fig 3 and S2 Fig. There were 10 sDNBs (**S11 Table**)  sDNB and early-warning signals based on the other threshold.(XLSX)  Click here for additional data file
Genes (5): CDH4, AKR1A1, CYP1B1, GYPB, WAC

Column: pcbi.1005633.s013.xlsx-Table_S11-Unnamed_1092
Caption: influenza symptoms, as shown in Fig 3 and S2 Fig. There were 10 sDNBs (**S11 Table**)  sDNB and early-warning signals based on the other threshold.(XLSX)  Click here for additional data file
Genes (5): UTY, ETNK1, ACAT1, VGLL1, MYBL2

Column: pcbi.1005633.s013.xlsx-Table_S11-Unnamed_1093
Caption: influenza symptoms, as shown in Fig 3 and S2 Fig. There were 10 sDNBs (**S11 Table**)  sDNB and early-warning signals based on the other threshold.(XLSX)  Click here for additional data file
Genes (5): F2RL1, MRPL11, NDUFV2, ITPKC, APH1A
